Gene lists read by software from the paper's tables and supplementary files (Rummagene). Names were converted to human gene symbols, whatever the organism studied; row order is not kept.

Genes (7): BAG6, C6orf47, CLIC1, GPANK1, MSH5, PRB3, WHR1
Column: mmc1.docx-0-Goat_number

Paper: PMC4315076
